Paper: PMC4914959
Gene lists read by software from the paper's tables and supplementary files (Rummagene). Names were converted to human gene symbols, whatever the organism studied; row order is not kept.

Column: srep28321-s2.xls-S2-Unnamed_2
Caption: Supplementary Dataset
Genes (1278): LGALS9, TUBB, CRYAB, HIBADH, AHNAK, SMPD1, SPTAN1, ATP6AP2, HNRNPF, PSMD3, PGD, NEO1, CLSTN1, TUBB2B, TNFRSF6B, CNDP2, H2BC12L, OLFML2B, VAT1, SERBP1, KRT19, FLRT2, LAMA5, COPE, SRRM2, DNPEP, FAH, RACK1, NAGA, CAB39, BGN, B9D2, AP2B1, COX7A2, GGH, EEF1G, GC, ECHS1, RPS2, PSMB7, COPG1, HNRNPU, PLD3, FLT1, DAG1, CTH, PUF60, C2, MGAT5, SEMA3F, CACYBP, NEK9, RPLP0, MYO1B, NANS, PLAA, CTBP2, FHL2, LGALS1, CTSD, GCLM, PRSS35, PAICS, RRAS, EIF1AY, CEMIP2, ARF6, MYCBP, HSP90B1, LBP, PRDX2, YBX1, LGMN, PHB2, RCN1, TUBB4B, ARPC5, PATJ, IL33R, ITM2B, PLOD3, RPS7, SDF4, RCC1, VLDLR, PCDHGA7, ST6GAL1, FLNA, IGFBP6, PSMA8, HSD17B10, RAB11B, GNAI3, OSGEP, HMGA2, PRPS2, TUBA4A, SIL1, IQGAP1, ATF6B, ERH, LGALS3BP, PDGFC, VTA1, FKBP10, ALB, CAVIN1, PLOD2, SERPINB1, DLST, H1-2, CTSA, ACSL4, LFNG, LIPA, EXT2, YBX3, SLC39A4, VASN, NLGN2, RPS19, ACAT1, PGP, PDCD6IP, TRIM28, LTBP3, STRAP, CCT6A, MUC1, CALR, TXN, ITGA2, TMEM59, PCDH1, ANP32E, AIMP1, MET, EPHB4, CD46, NCBP1, ITGAV, PRC1, PSMB5, S100A11, NUCB1, BPNT1, PLXNA3, FLNC, VASP, BCHE, SCPEP1, DPYSL3, ARHGDIA, RAN, IL11, KRT7, SHMT2, CRTAP, TFRC, HEXA, C1QBP, PICALM, PDGFD, GALNS, RUVBL1, PSMD5, FNTA, IDUA, API5, P3H4, PFKL, XPO1, HMGB2, MTA2, VWA1, DSG2, CHST4, AKR1A1, TXNDC5, ANGPT1, TIGAR, PAPPA, PGM1, CNP, PDGFA, VARS1, ARF3, KRT18, SNRPD2, ALMS1, FLRT3, PSME1, ST6GALNAC6, KIF5B, ERAP1, UCHL5, DDX49, ABHD14B, PSMB4, TJP2, LAMB3, GSTO1, NDRG3, CD14, B3GNT2, LSM8, PPP1R14B, TWSG1, BKGD, MYO1E, DDR1, CRLF1, PARP9, TKT, PCBP2, RARRES1, ACTR2, RPL7A, HSPE1, FST, NUDT5, GLIPR2, DSTN, MATR3, CUL3, PDIA3, CPM, SIAE, DPY30, SDC4, PLS3, ADAM10, ICOSLG, CXCL16, YWHAE, BLVRB, GRN, EPHA2, PTK7, MAN1B1, TIMP2, PLA2G7, ABCE1, ITGA3, BTD, TAGLN2, RAP1A, GFPT2, LAMB2, NUCKS1, GNAI2, PRDX1, GALNT2, NME1, COPB2, HNRNPL, EEF1B2, NARS1, DPP7, COL5A1, CSNK2A1, HYDIN, B2M, HYAL2, CAPN2, FBLN2, TMPO, CLTC, ICAM1, PREP, MRTO4, MOGS, RPE, DNAJA2, RPS16, CFL2, PRSS23, COPS7B, HNRNPDL, PSMB3, SNCG, ALDOC, WDR87, SLIT3, NAPA, PGAM4, YWHAG, MTNR1A, MVP, PSMA1, EXT1, B4GAT1, PLBD2, LSR, SF3B2, NT5C3B, SFN, TLN1, THOP1, PCMT1, PITPNB, PIGR, HNRNPA1, DPYSL2, FOLR2, C1R, CEP55, PSMD4, GLO1, SKP1, ALDH1L1, TMEM132A, CPE, PRNP, LDHA, NPC2, SLITRK4, COPS4, PPP5C, NDNF, SERPINE1, NOP58, PPP2R2A, DNAJC3, DDAH1, CRIP2, TTLL12, HDGF, RBMX, NRP2, ADAMTS1, PDAP1, NPM1, RCC2, RBBP4, PTPRD, ACTN1, TWF1, RPS23, RPS10, CD2AP, EDIL3, HSP90AA1, CAMK2D, ETF1, TPT1, RNASET2, ANXA1, PLCB3, NIT1, DNASE2, TXNL1, CUTA, OLA1, STX7, FAM20B, UBA1, RTCB, GLB1L, AP2A1, ATP5PB, ST14, LAMTOR3, IPO5, STC2, RPL18, METRNL, AARS1, EIF4A1, CAD, CDH1, NRP1, ARIH1, SAFB, GSTP1, MAT2A, GLG1, AGRN, LIPG, SDC1, KTN1, SEMA4B, FAM114A2, CTHRC1, SET, ADK, HSPH1, RPN1, RPS4X, HNRNPH3, EDN1, FKBP3, VEGFC, SLIT2, IARS1, UXS1, DDB1, PSMB1, CDH2, CDH6, LDHB, CNN3, MCM5, YWHAH, PPAT, HAVCR1, DHX15, RPL11, TPI1, EEF1D, MYL12B, RPS26, GLRX3, NPEPPS, DDX5, RPS27, PFKP, CREG1, TSKU, SERPINB6, EZR, CDCP1, MMP1, CAP1, SLC39A10, ARPC5L, PSMB2, PCOLCE, ATP1B3, PTPRZ1, B4GALT5, CA2, SERPINB8, HSPD1, ADCY3, TFPI2, CTSS, AHNAK2, STXBP2, DNAJB11, NTN4, RPL7, PM20D1, RDX, PKM, RPS9, RBP4, COPS8, GAS1, STK24, LAMA3, EHD1, HMGB1, GMDS, GMFB, LOXL2, SRC, EIF4A3, ACP6, RPS12, BZW2, ITGA5, NOP56, VCP, GLUD1, PRKCSH, ANP32A, CADM1, EEF1A1, F11R, COL18A1, CSRP1, ATP6V1A, PKDCC, RTN4, TBCA, DPP4, PCBP1, PPP1CB, APLP2, RACGAP1, COPA, RAC1, ERP44, GGCT, HNRNPA2B1, CX3CL1, PCLO, G3BP1, TNPO1, PLCD1, RPN2, H1-1, CFI, SRSF1, MMP9, RPL3, MYOF, B4GALT3, NUCB2, AKR1B1, CD47, WNT5A, NUCLEOLIN, PTPRG, COCH, USP14, PTPA, FGFR1, CTSZ, JAG1, CTSO, UBE2M, VDAC1, TGFBI, BAG3, UBA3, CSF1, IGSF8, EIF1B, GPI, NIBAN2, FAM3C, BMP7, NCSTN, VCAN, RPL32, SEMA7A, CCN1, MYO1C, PPL, A4GALT, FDPS, ARCN1, CXADR, SLC1A5, YWHAB, PRDX6, EEF2, ARPC4, TCP1, CHID1, DCBLD2, TPM1, TUBB6, NOTCH2, SUB1, TCN2, ENTPD6, KCTD14, GLOD4, MYH4, RNH1, MANBA, NONO, RRM1, SFI1, HPRT1, PSMD2, NPTN, CYFIP1, IPO7, DYNC1H1, PTBP1, ACY1, FUCA2, CTNNB1, APLP1, MYBBP1A, ACTR3, COL17A1, ADAMTS9, RPL8, CTSB, EIF2S3, CDC42, FBLN1, IDH1, RPS8, CFL1, CD82, GLA, PSMD10, CAST, ALDH1A1, CKAP4, ARSK, CD109, HNRNPM, FUS, CBX3, SND1, EHD4, MINPP1, P4HB, MAN2B1, DBNL, ME1, PSMD7, EIF2S1, ACO1, SRM, CCDC34, PFN2, ARPC1A, THBS1, CAPN5, TGFB2, COPS6, BUB3, ACO2, SHTN1, YWHAQ, PSMA3, EHD2, CD9, LMNB1, TNRC6B, RPS18, AK1, CHST11, GFUS, RHOA, RALA, PPP1R2, COL4A1, GALNT12, GALNT1, IL6ST, CALU, NACA, TIA1, EGFL7, INCENP, EIF4B, PCDH7, OLFML3, HSBP1, MSLN, EFEMP1, ASNS, CAND1, HMGB3, DNM2, CCT8, HABP2, VAPB, LYPLA2, RARRES2, GNPTG, RBBP7, UBE2L3, EIF3F, SIRPA, PODN, ANP32B, NECTIN2, TBCB, CA12, ROBO1, LOX, LAP3, STMN1, CD151, NUDT21, PAPSS1, CYRIB, PYCR3, CNBP, PSMB6, RPL12, BMP1, PABPC4, CAPG, PTGDS, SNRPB, PSMC6, U2AF2, SFPQ, PPP2R1A, MCM2, SERPINH1, OXCT1, CAPZA1, MTPN, C1GALT1C1, SPARC, QSOX1, CPNE1, MACROH2A1, SDHA, LRRC59, PSMA7, PDIA4, LIF, ALCAM, CLN5, PGK1, SPINT2, RAB10, SLC38A10, IL1RAP, SLC25A6, CANX, ACAT2, HEXB, ADH5, SLC25A5, ADGRG1, CLTA, CELSR2, B4GALT4, SPR, GANAB, CHSY1, HCFC1, GLB1, BCAT1, NQO1, ANGPTL4, EPHA1, CAPZA2, METAP2, GALNT16, PDLIM1, UBE2D3, PAM, HNRNPAB, CORO1C, ATP5F1A, SRI, FKBP1A, H2BC14, DBI, SGTA, AP2A2, ARPC2, PLS1, PPP1CC, PDGFRL, MMRN2, EPCAM, H2AC20, VPS29, AHSA1, CNPY2, KIFBP, CTSK, PTH, GPC4, CCT4, RPS25, LAMC1, ADAMTSL1, EXOSC2, EPRS1, PAK2, PIR, PCNA, ARRDC1, SCFD1, APEX1, DAZAP1, C1S, PLAUR, PTPRS, PLXNB1, PABPC1, VAPA, EPHB2, APRT, BCAM, LGALS3, ATP5F1B, GSN, CPSF6, ABI1, TSPAN8, DYNLRB1, ABHD14A, RPL10A, MSN, HSPA13, UBQLN1, EIF4E, GALNT6, PARK7, MAGOHB, VGF, PTPRF, PFDN5, PIN1, PLOD1, CRYZ, H3-3B, OAS1, PSAP, EFNB1, DARS1, ACTC1, HARS1, SLC4A7, RPS5, NAE1, FH, PSMC3, FSTL3, PAFAH1B2, CSE1L, IGFBP7, MPZL1, UBE2V1, IMPDH2, WFDC2, GNPDA1, RPL27A, CSDE1, FN1, TOR1B, PSME3, PLA2G3, HSPB1, HMGA1, CD81, CSTB, ATRN, MAPRE1, RPL35A, ACSS2, ITGB4, SNX2, GPNMB, NAP1L4, CANT1, MPZL2, SSB, HEPH, TUBA1A, HMGCS1, TALDO1, NAMPT, NAGLU, SLC4A8, ANXA10, ADAM15, VNN1, MYH9, CRK, TNS1, ITPA, TIAL1, IGFBP4, PSMD11, DDX6, DDX21, B4GALT1, S100A10, COL1A2, CKB, MAN1A1, GUSB, OS9, B3GAT3, BST2, ITFG1, MTHFD1, ITGB1, MYH14, NUTF2, FBLN7, VDAC2, PACSIN2, MAP1B, PODXL, YKT6, USP5, PCDHGB1, HSPA5, IFI30, LTA4H, AXL, MRI1, RPL6, SFTPD, MANSC1, TIMP3, ADGRG6, CEACAM1, RARS1, LAMB1, ESD, SNU13, SERPING1, MMP19, ST3GAL4, ATP1A1, ANXA13, HYAL1, UFM1, YWHAZ, GAP43, C17orf58, ATIC, MGAT4B, EGFR, PRSS8, PTGFRN, FRAS1, ATP2A1, HSPA9, SF3A1, RPS3, STOM, NEDD4L, LMNA, CFAP20, MCM6, MDH1, PSMA6, HNRNPA3, RAB5B, ARPC1B, ANXA5, GAA, HBB, VIM, CD55, FSTL1, CIRBP, EIF5A, LTBP1, TPM4, ELOB, SPP1, ACVR1, NASP, CTNND1, SKIC8, SPTBN1, HSPA4, RPL24, NEDD8, RPS27A, ASAH1, ARF1, WDR1, DDX1, PCSK1, KIAA0319L, PTPN11, CPNE3, NIFK, PPP4C, DR1, PLAT, H2AZ2, FBLN5, TIMP1, CSF2, PLXNB2, EML2, ADAMTS2, STC1, DDX3X, L1CAM, SEMA3E, PTGES3, EPS8L1, VCL, MPI, FABP3, NECTIN1, SLC39A6, MCM7, PAFAH1B1, OTUB1, CAPZB, SDCBP, TPD52, OAF, GSPT1, RPS3A, TUBB4A, TINAGL1, LRP8, PCOLCE2, ATP1B1, SEC23A, LRG1, PPA1, PSMA5, PROM2, MMP13, SSC5D, BSG, FAM20C, PFDN2, CS, ATP6AP1, DCXR, DPP3, DUSP11, PSMC4, DCTN2, CTSH, LSM6, CLNS1A, FARSA, ABRACL, RIDA, CSTF2, DYNLL1, GPC1, TOR3A, SLC3A2, RAE1, ATP6V1B2, GOLM1, DDX42, MRC2, PLAU, SRPX2, AHCY, EIF4H, LIPH, COL6A1, GDI2, LCAT, AIMP2, PSME2, HNRNPH1, HSPG2, CORO1B, RPL27, GLT8D1, RPL13, CCT3, RPS11, BROX, ADPGK, CPD, TPM3, PLEC, SEPHS1, FASN, HAT1, CDH3, RPL17, RPIA, INHBA, MPP2, MOB1A, DNAJA1, SEMA3B, ITGA6, FLNB, SORL1, IGF2R, PDIA6, FZD6, ALYREF, SNRNP70, PTGR1, GAPDH, S100A13, MAN1A2, DYNLL2, GNA11, KRT8, COL4A2, RPSA, CACHD1, NDRG1, TCEA1, CAPNS1, PNP, SRSF8, SNRPD1, STIP1, MAN2A1, CBR3, SYNCRIP, HS3ST1, PVR, GALNT7, MFGE8, NHERF1, TMSB10, TMPRSS11E, QPCT, NAP1L1, ERP29, GNB1, EFNB2, ACP5, GSR, UPP1, RPL22, COPB1, ESM1, CD59, RAD23B, HYOU1, DSC3, SOD1, HNRNPUL2, HADH, LUC7L3, EDF1, LDLR, RPL5, NOTUM, OSTF1, FKBP4, FSCN1, COL12A1, APOB, PROCR, NPNT, COPS2, NECTIN4, SRSF7, ADAM17, GBA1, HNRNPR, WARS1, TXNRD1, CCT2, ACTB, ACLY, AASDHPPT, ECM1, LGI3, GOLGA1, EPS8, TBL1XR1, KIF23, RAB14, PBDC1, LY75, PPIH, RELL1, SERPINC1, PSMA2, HNRNPD, CTBS, CDH17, ENO1, LZIC, EPS8L2, ARHGAP1, POFUT4, MUC16, PDLIM5, PPIB, TSPAN9, PHYHIPL, GNB2, RPL30, TSPAN4, RPS21, CTNNA1, ACOT7, QDPR, CRIM1, SPINT1, GUK1, PA2G4, SDF2, CD63, OAT, RPL35, RANBP1, EIF3M, CLIC4, PRMT1, ILF2, FGF21, EIF5, FBN1, GAL3ST2, C3, MGAT2, TWF2, CSNK2B, FUCA1, HSP90AB1, NOTCH1, CPSF7, KHDRBS1, ATP2B4, CHST14, DNM1L, ILF3, STRN, H1-4, ULBP1, EWSR1, CD44, VPS35, EIF4A2, DSC2, CCN2, ZYX, UGDH, HTRA1, CCDC80, RPS17, MUC5B, MAPK1, SF3B3, CLIC1, TUFM, ISG15, SEC23IP, BLMH, NSFL1C, KPNA4, CDH16, KPNA6, CDC37, LMAN2, SEMA3C, IGSF5, UFC1, LTBP4, TSNAX, NEU1, RSU1, IMPA1, PRCP, COL5A2, SERPINB10, RAB21, OLFML2A, ALDOA, SH3BGRL3, TTN, NEGR1, NRXN3, VPS4B, CLU, LOXL1, FGFBP1, CHORDC1, ANXA8L1, DDX17, EFNA1, FURIN, KPNB1, SEMA4D, ATOX1, LANCL1, MBTPS1, MANF, ACTN4, PSAT1, CCT5, SHMT1, G6PD, SERPINE2, HSPA8, PRPF19, RNPEP, RPS20, CLINT1, NUDC, LASP1, CTSF, PRAP1, TNPO3, GNG10, AK2, RRP9, PRSS22, KARS1, RPLP2, IGF1R

Column: srep28321-s2.xls-S3-Unnamed_2
Caption: Supplementary Dataset
Genes (64): RPL35, RBBP7, PSMA2, FH, PRNP, ALDOA, CBX3, DPP3, HNRNPM, VDAC1, RPL24, RAB11B, HNRNPF, PSMD7, TSPAN4, PFDN5, PSMB2, PSMD11, C3, IPO5, ECHS1, RPS17, IL33R, SNCG, MYOF, PSMA5, MAP1B, ATP5PB, GLOD4, OXCT1, CAVIN1, SRSF1, NANS, ERH, API5, PSMD4, DNAJA2, TUBB2B, DCTN2, RPL30, YBX1, RTN4, HPRT1, SDHA, CTH, GLIPR2, KIF5B, PSMC4, KPNA4, THOP1, CD82, CSF1, PSMA3, PSME2, PSMA6, PRPF19, ANP32B, TALDO1, DNAJA1, KPNA6, DYNLRB1, ALB, FAH, VARS1

Column: srep28321-s2.xls-S4-Unnamed_2
Caption: Supplementary Dataset
Genes (120): VCAN, ITGA5, EXT2, PDGFD, CEMIP2, VEGFC, ACSL4, NAGLU, C1GALT1C1, OS9, CTSF, ANGPT1, ADAM17, CFI, EGFR, NPNT, C1R, PTPN11, FUCA1, C17orf58, CRTAP, ARRDC1, TSKU, SNRNP70, F11R, CANT1, CRK, FLRT3, CRLF1, ARSB, GLT8D1, SERPINB10, PCSK1, MANBA, NDRG1, SDF2, NTN4, PLAT, SLIT3, HDGF, TNFRSF6B, LIF, NOTCH1, C2, HSBP1, MMP13, PTPRF, CHST11, PAM, MBTPS1, DCBLD2, NECTIN2, PTPRS, SSC5D, CA12, CRIM1, LBP, HAVCR1, NRP1, MYO1E, NEO1, SEMA3B, MAN2B1, PTPRG, STXBP2, GALNS, IGF2R, EPCAM, MAN1B1, EGFL7, CLN5, CCN1, SEMA4D, COL5A1, PIGR, VLDLR, FBN1, NUCB2, DNAJC3, GALNT16, PAPPA, CTSS, SIAE, PFDN2, CDH16, CTSH, PLBD2, FLRT2, HNRNPA3, NOTUM, CDH3, B4GALT3, TOR3A, SEMA3F, ASAH1, MAN2A1, PCDH7, FURIN, GLG1, WNT5A, VNN1, APLP1, FRAS1, MGAT2, LFNG, IDUA, PTPRZ1, SHMT2, PTK7, SMPD1, EFNB1, PAFAH1B2, ALCAM, MTNR1A, ABHD14A, CTSO, LAMB2, C1S, CEACAM1, TNS1

Column: srep28321-s2.xls-S5-Unnamed_2
Caption: Supplementary Dataset
Genes (22): GSN, GAP43, EIF3F, LGALS3, PSMD2, LAMA5, PLXNB2, CD55, PSAT1, CDH6, VASP, RPLP0, HTRA1, FLNA, DYNC1H1, FLNB, ITGA2, ATP6AP2, SERPINE1, HSPG2, AXL, ZDHHC5
